Paper: PMC12056309
Source: Rummagene, which extracts columns of genes from supplementary tables. Genes are given as human symbols even where the study used another organism, and not in the table's order.

Column: brinkmeier_nxn_pituitary_supplemental_ddaf032.pdf-0-Target
Genes (7): TSHB, NR5A1, LHB, LEF1, POMC, PECAM1, POU1F1
